Gene lists read by software from the paper's tables and supplementary files (Rummagene). Names were converted to human gene symbols, whatever the organism studied; row order is not kept.

Genes (6): SLC6A2 SLC1A1 SLC6A12 SLC1A2 SLC1A3 SLC6A4
Column: fphar-15-1401599.nxml-TABLE_2-SLC

Genes (197): SLC32A1 SLC18B1 SLC4A1 SLC1A6 SLC29A4 SLC25A12 SLC12A1 SLC5A7 SLC6A9 SLC13A5 SLC20A1 SLC5A4 SLC19A2 SLC18A1 SLC25A36 SLC25A18 SLC25A30 SLC7A11 SLC5A9 SLC6A6 SLC6A14 SLC39A9 SLC5A10 SLC17A2 SLC9A3 SLC25A26 SLC26A11 SLC22A4 SLCO2B1 SLC4A4 SLC22A12 UCP2 SLC22A16 SLC1A7 SLC25A21 SLC29A3 SLC6A13 SLC8B1 SLC22A1 SLC40A1 SLC4A9 SLC25A17 SLC13A2 SLC2A13 SLC6A12 SLC5A1 SLC8A2 SLCO1B3 SLCO1B1 SLC35F2 SLC22A5 SLC7A3 SLC8A3 SLC52A2 SLC2A3 SLC6A11 SLC43A1 SLC13A4 MPC1 SLC22A11 SLC25A20 SLC7A2 SLC5A12 SLC5A11 SLC12A2 SLC22A6 SLC27A5 SLC2A14 SLC4A8 SLC26A1 SLC22A13 SLC25A6 SLC18A3 SLC28A2 SLCO4C1 SLC1A5 SLC29A2 SLC12A3 SLC6A3 SLC6A19 SLC26A9 SLC34A2 SLC16A1 SLC43A2 SLC22A8 SLC25A24 SLC37A4 SLC1A4 SLC47A2 SLC12A5 SLC22A7 SLC2A2 SLC5A2 SLC6A7 SLC19A1 SLC10A6 SLC9A1 SLC25A5 SLC10A1 SLC2A5 SLC16A3 SLC13A3 SLCO1C1 NPC1 SLC34A1 SLCO2A1 SLC5A8 SLC17A8 SLC11A2 SLC25A19 SLC12A7 SLC26A5 SLC29A1 SLC43A3 SLC17A9 SLC5A5 SLC46A1 SLC26A8 SLC26A4 SLC27A1 SLC25A13 SLC24A2 SLC2A1 SLC22A3 SLC34A3 SLC1A1 MPC2 SLC25A23 SLC2A4 SLC41A1 SLC9A5 SLC17A4 SLC9B2 LETM1 SLC36A2 SLC9A2 SLC9A6 SLC52A1 SLC6A2 SLC27A4 SLC28A1 SLC25A22 SLC25A15 SLC2A9 SLC16A2 SLC17A3 SLC26A6 SLC13A1 SLC39A4 SLC6A5 SLC18A2 SLC14A1 SLC14A2 SLC19A3 SLC12A4 SLC26A7 SLC4A5 SLC26A2 SLC6A1 SLC28A3 SLC15A2 SLC12A6 SLC20A2 SLC47A1 SLC6A15 SLCO4A1 SV2A SLC6A4 SLC25A33 SLC23A1 SLC17A5 SLC11A1 SLC7A5 SLC1A2 SLC26A3 SLC6A8 SLC16A7 SLC52A3 SLC33A1 SLC39A7 SLC1A3 SLC44A1 SLC2A8 SLC16A5 SLC8A1 SLC36A1 SLC24A4 NPC1L1 SLC25A10 SLCO1A2 SLC15A1 SLC25A29 SLC25A4 SLC27A2 SLC10A2 SLC25A1 SLC22A2
Column: Table2.XLSX-data-primary_SLC

Genes (48): SLC26A8 SLC4A8 SLC12A7 SLC6A1 SLC22A12 SLC26A9 SLC6A14 SLC7A3 SLC2A4 SLC2A2 SLC2A1 SLC22A2 SLC6A11 SLC1A3 SLC2A9 SLC17A9 SLC26A6 SLC6A8 SLC1A1 SLC22A6 SLC1A6 SLC6A19 SLC4A1 SLC6A9 SLC23A1 SLC6A2 SLC1A2 SLC6A4 SLC26A3 SLC12A4 SLC2A3 SLC26A11 SLC6A15 SLC26A2 SLC4A9 SLC26A7 SLC9A1 SLC29A4 SLC22A3 SLC13A3 SLC4A5 SLC1A7 SLC22A1 SLC26A1 SLC46A1 SLC6A12 SLC6A3 SLC7A11
Column: Table6.xlsx-default_1-target

Genes (98): SLC2A3 SLC39A12 SLC45A4 SLC25A47 SLC2A4 SLC16A3 SLC13A1 SLC12A1 SLC22A4 SLC25A13 SLC2A2 SLC17A5 SLC30A8 SLC24A2 SLC6A19 SLC2A9 SLC22A25 SLC7A1 SLC39A8 SLC25A28 SLC2A1 SLC9B2 SLC1A5 SLC18A2 SLC15A2 SLC39A4 SLC37A4 SLC40A1 SLC1A3 SLC27A5 SLC10A6 SLC13A3 SLC27A4 SLC12A3 SLC7A3 SLC22A1 SLC22A5 SLC5A11 MFSD2A SLC22A9 SLC1A6 SLC39A5 SLC12A6 SLC23A1 SLC31A1 SLC22A2 SLC1A7 SLC12A5 SLC26A6 SLC6A8 SLC6A2 SLC1A2 SLC5A7 SLC10A1 SLCO2A1 SLC6A14 SLC11A1 SLC25A51 SLC6A15 SLC24A4 SLC34A2 UCP2 SLC18A1 SLC34A1 SLC29A1 SLC5A12 SPNS2 SLC6A13 SLC25A53 SLC6A1 SLC25A12 SLC22A3 SLC17A1 SLC13A4 SLC6A6 SLC26A9 SLC45A1 MFSD2B SLC12A2 SLC5A2 SLC39A10 SLC75A1 SLC1A1 SLC16A1 SLC17A3 SLC4A4 SLC22A13 SLC27A2 SLC15A4 SLC5A4 SLC6A12 SLC6A4 SLC6A9 SLC6A5 SLC27A1 SLC6A3 SLC39A14 SLC19A1
Column: Table1.XLSX-RESOLUTE_Assays-SLC

Paper: PMC11267547
